Paper: PMC11084801
Gene lists read by software from the paper's tables and supplementary files (Rummagene). Names were converted to human gene symbols, whatever the organism studied; row order is not kept.

Column: jcm-13-02701.nxml-Table_5-Genes
Genes (31): SLC24A3 FECH TNFSF10 TGFBR2 NFKBIZ FHL5 ANKDD1B KIAA0040 ASTN2 ITGB5 PRDM16 SPINK2 SMG6 GJA1 TNFAIP3 MPPED2 TSPAN2 CXCR4 LRP1 CACNA1A MTDH ITPK1 CPQ NFIL3 HMOX2 TRPM8 PHACTR1 AJAP1 ABCB1 ADRA2B MEF2D

Column: jcm-13-02701.nxml-Table_6-Genes
Genes (32): CPT1A IL6 CACNA1A SLC25A20 RETN SCN9A NOTCH4 CXCR4 CARD9 MYO1A NOTCH3 NMNAT2 SCN11A WSCD1 CCL2 SCN1A TSPAN2 NEGR1 HCK ADAM15 SH2D2A ETFDH ARHGEF26 CD300C LRRC8A SOCS3 NFKBIA ADAM17 IFNB1 SLC24A3 MAML2 ACKR5

Column: jcm-13-02701.nxml-Table_7-Genes
Genes (6): ALPK1 CACNA1C ATP10A CACNA1I ATP7B ATXN1
